Paper: PMC4868783
Source: Rummagene, which extracts columns of genes from supplementary tables. Genes are given as human symbols even where the study used another organism, and not in the table's order.

Column: v1.xml-Table_1-Gene_locus
Genes (14): AHR, CCL11, CCL20, CCR6, CD27, HNF4A, IL12B, IL23R, IL26, IRF4, IRF5, IRF8, NFATC1, STAT3

Column: v1.xml-Table_1-Encodedprotein
Genes (12): AHR, CCL11, CCL20, CD27, HNF4A, IL10RB, IL26, IRF4, IRF5, IRF8, NFATC2, STAT3

Column: v1.xml-Table_1-Gene_locus_1
Genes (15): ATF4, CARD9, CEBPB, ICOSLG, JAK2, MAP3K8, MUC19, NFIL3, RORC, SMAD3, SMAD7, SOCS1, TNFSF15, TYK2, VDR

Column: v1.xml-Table_1-Encodedprotein_1
Genes (12): ATF4, CARD9, JAK2, MAP3K8, MUC19, NFIL3, SMAD3, SMAD7, SOCS1, TNFSF15, TYK2, VDR
